Paper: PMC9204037
Source: Rummagene, which extracts columns of genes from supplementary tables. Genes are given as human symbols even where the study used another organism, and not in the table's order.

Column: fncel-16-862673.nxml--Factors
Caption: in stimulating tissue repair, regulating inflammation, modulating immunity, promoting angiogenesis, and repairing nerve injury (**Table 1**)  Mesenchymal stromal cells (MSCs) secrete a variety of growth factors, cytokines, and bioactive substances to take effect in spinal cord injurybFGFVEGFBDNFNGFGDNFIL-6IL-10SDF-1TNF-αGDNPEDFTGF-βTIMP-1IDO1TSG-6
Genes (10): GDNF, NGF, BDNF, IL6, IDO1, IL10, TIMP1, SERPINF1, TNFAIP6, VEGFA
